Paper: PMC8047196
Gene lists read by software from the paper's tables and supplementary files (Rummagene). Names were converted to human gene symbols, whatever the organism studied; row order is not kept.

Column: fgene-12-658983.nxml--Gene_name
Caption: dysfunction 1-year post-transplant but were not significant after accounting for an FDR of 20% (**Table 3**)  Unadjusted and adjusted single-SNV analyses for SNVs suggestively associated with renal dysfunctiona at 1-year post-transplantCACNA1DPPP3CCPRKAG2NR3C2PLCB1
Genes (5): PLCB1, PPP3CC, PRKAG2, CACNA1D, NR3C2
